Paper: PMC7957186
Source: Rummagene, which extracts columns of genes from supplementary tables. Genes are given as human symbols even where the study used another organism, and not in the table's order.

Column: JCMM-25-3080-s001.xlsx-Sheet1-Unnamed_1
Caption: on 12 ferroptosis‐related genes (Figure 2C). Their functions and coefficients are shown in Table **S1**  Table S1  Click here for additional data file
Genes (12): BMAL1, MAP3K5, EIF2AK4, LAMP2, FANCD2, HSPB1, CHMP5, VDAC2, TP63, DNAJB6, MT3, NFE2L2
